Source: Rummagene, which extracts columns of genes from supplementary tables. Genes are given as human symbols even where the study used another organism, and not in the table's order.

Genes (105): AARSD1, ABRAXAS2, ACBD3, ADD1, ADI1, ALDOC, ARF1, ARSB, BAIAP2, BCAP29, BDH2, BLVRB, BNIP1, CAST, CAVIN2, CGNL1, CLCC1, CLDN1, CNOT9, COPS8, COPZ1, CRYL1, CUL3, DCPS, DDC, DHRS7, DNAJB1, EML4, ERMP1, ETNK2, EXOSC6, F10, FDFT1, FERMT3, GBP2, GPAT4, HACD2, HEATR5A, HMBS, HSDL1, HYKK, KTN1, LIPC, LLGL2, LRBA, MAN1B1, MAP2K3, MCTS1, MECP2, MPI, MRPL28, MYORG, NAA10, NANS, NAPSA, NDRG1, NIPSNAP2, NPEPPS, NT5E, NUDT5, PARP3, PARP9, PCK2, PDAP1, PI4K2A, PISD, PLIN5, PLVAP, PPM1F, PPM1G, PPME1, PRPF38A, PTGR2, PTPN11, PTPN9, RALB, RANBP1, REEP3, RPA1, RPRD1B, S100A13, S1PR1, SDSL, SEC23B, SEPTIN8, SERPINF2, SLC16A10, SLK, SMARCE1, ST3GAL1, TAP2, TMEM129, TMEM150A, TMX2, TMX4, TPK1, TRADD, TRAPPC3, TRMU, UBA3, UBQLN1, UCHL3, URAD, VPS25, XPO5
Column: v1.xml-Table_1-Symbol

Paper: PMC13807089
